Gene lists read by software from the paper's tables and supplementary files (Rummagene). Names were converted to human gene symbols, whatever the organism studied; row order is not kept.

Genes (6): CCL28 IL10RB CD274 TGFA IL17A LIF
Column: 335_2024_10081_MOESM2_ESM.xlsx-Table_S2-symbol

Paper: PMC11880094
